Paper: PMC12486265
Source: Rummagene, which extracts columns of genes from supplementary tables. Genes are given as human symbols even where the study used another organism, and not in the table's order.

Column: thnov15p9558s2.xlsx-Table_S5-Table_S4_Gene_signatures
Genes (153): ABCC4, DBNDD1, LFNG, PHGR1, CRACR2B, APOE, DLX1, HPN, NUP210, PYCR1, RPL22L1, KLK4, SIM2, STEAP1, BEND4, MMP26, CLDN3, TMSB15A, TDRD1, MESP1, TRIB1, HES4, PRAC2, UBE2C, SPON2, B4GALNT4, CENPN, GCNT1, SLC4A4, ACSM1, LUZP2, SAPCD2, FFAR2, ADM2, SLC43A1, OR51E2, TMEM238, SMPDL3B, ERVH48-1, LRRC26, RAB17, TUBB2A, COMP, OR51C1, GALNT7, PPP1R14B, RGS10, TBX1, PKIB, RAP1GAP, SDK1, PTP4A3, TRPM8, ENTPD5, GDF15, CAMKK2, SLIT1, GJB1, TMC5, RAC3, FOLH1, LRIG1, TWIST1, SFRP4, PLA2G2A, GAL, DUS1L, APOC1, ARFGEF3, TGM3, BOP1, THBS4, COL9A2, TRIM36, IQANK1, DNAH5, TFF3, PLA2G7, ARHGEF26, NKX3-1, C2orf72, ESRP2, FEV, TMEFF2, SH3RF1, HOXB13, SLC19A1, ARHGEF38, MARCKSL1, PODXL2, ERG, SLC45A3, FGFRL1, KLK3, TMEM132A, CREB3L4, BCAM, FNDC10, RHPN1, COL2A1, NKAIN1, SRARP, MRPL41, EPCAM, TRPM4, ADRB1, TSPAN1, COLEC12, PRR36, PRR16, VSTM2L, STX19, SMS, FAM222A, APOF, ALDH1A3, NUDT8, FABP5, TMEM184A, SPTBN2, RAB3B, SBK1, SFTPA2, HOXC6, PAQR6, HSF4, B3GNT6, MS4A8, GOLM1, FOXA1, SPDEF, AMACR, FASN, OR51E1, TP53INP1, KLK2, PMEPA1, DNASE2B, BIK, TMEM178A, SLC45A2, CST2, CACNA1D, PDLIM5, ASPN, PRAC1, CGREF1, TLCD1, GMDS, GLYATL1, KLK15, GPR160, HOXC4

Column: thnov15p9558s2.xlsx-Table_S5-Unnamed_1
Genes (180): CERS4, SMIM22, H2AC25, PDLIM5, ACSM1, GCNT1, ELOVL7, FABP5, NUDT8, TRIM36, CACNA1D, CYP2J2, SPOCK1, ALCAM, MYBPC1, INPP4B, APOE, LYPLA1, ESRP1, GOLM1, BICD1, TPD52, ZNF649, MARCKSL1, PPP1R14B, MKI67, FMO5, GJB1, FAM3B, CTNND2, FHIT, GALNT7, KLK12, SIM2, FASN, MON1B, TSPAN13, COXFA4L3, OTX1, ACACA, LRRIQ1, GGCT, MESP1, OR51E2, UAP1, ECI2, BANK1, ALOX15B, DNAH8, GLYATL1, ARHGEF26, RALGAPA2, TSPAN1, REPS2, MYO6, CEACAM20, FGFRL1, SPON2, BHLHA15, GDF15, DNASE2B, GMDS, RLN2, FOLH1, MYC, CLDN3, DNAH5, GNPNAT1, ABCC4, TFF3, PSAT1, EPHA6, MACIR, PYCR1, COL28A1, GNMT, RPL22L1, CHDH, TMEM45B, LUZP2, RAC3, SLC9A2, ZNF577, TRIM68, DBNDD1, CLDN8, MIPEP, ARHGAP28, C1QTNF3, LIPH, CAMKK2, TRPM4, THBS4, NAALADL2, PHGR1, GABRB3, RELN, RAB17, SLC10A5, H2AJ, C2orf72, MPC2, ACY1, ELF5, TMSB15A, MYRIP, RHOU, EEF1A2, GDPD1, PLEKHS1, SLC27A2, TRIB3, MAP2, EPCAM, SEL1L, GNL3, EPB41L4B, ENTPD5, PODXL2, VSTM2L, PRR36, AK5, CPLX1, CRISP3, EDEM3, SDK1, SLC43A1, RAB3B, CHMP4C, MAL2, C9orf152, C1QTNF9B, TUBB2A, ERBB3, NUSAP1, STX19, AMACR, BAMBI, AGR2, ZNF30, H3C14, ARHGEF38, MCCC2, H3C2, NEDD4L, MIA3, ABHD2, SLC4A4, SMS, MS4A8, ELOVL2, BEND4, SPDEF, CLDN7, ARFGEF3, CGREF1, GPR160, TMEFF2, APOC1, HPGD, TBC1D30, MBOAT2, GALNT3, STEAP1, RAB6C, TLCD1, CBS, SPTBN2, BMPR1B, TRPM8, HPN, CDK1, ALDH3B2, TOP2A, PPP1R9A, FAM174B, DHRS7, ATP8A1, H3C15, PPP3CA

Column: thnov15p9558s2.xlsx-Table_S5-Unnamed_2
Genes (18): KLK2, MAF, ADAM7, NKX3-1, ELL2, GNMT, NNMT, EAF2, FKBP5, HERC3, PTGER4, TMPRSS2, CENPN, MPHOSPH9, MED28, ZBTB10, PMEPA1, C1orf116

Column: thnov15p9558s2.xlsx-Table_S5-Unnamed_3
Genes (62): LTB, FGF13, AR, CPNE4, ASRGL1, GFPT2, ANKRD1, UPK1A, HLA-DMB, ALDH1A3, KRT8, DCDC2, ANO7, PTPRN2, LMAN1L, SLC2A12, KMO, SYT7, FOLH1, KRT18, POTEM, ALOX15B, PGC, INHBB, TBXAS1, KLK3, RAMP1, DNAJC12, ERG, KRT20, RIMS1, PLA2G2A, ELOVL2, TRPV6, CHI3L2, CD24, C2, TRPM8, DOCK11, ST8SIA1, DPP4, DLL4, PDE8B, TSPAN8, NPTX2, CSGALNACT1, FBP1, CLDN3, SPDEF, ACP3, PPM1H, AMACR, SERHL2, MUC2, NKX3-1, LMO7, CCK, CWH43, KCNN2, TOX3, PSCA, MB

Column: thnov15p9558s2.xlsx-Table_S5-Unnamed_4
Genes (58): DKK3, CAV2, LTBP2, DLC1, WNT7A, JAM3, IL33, JAG2, SERPINF1, NGFR, DLK2, ITGA6, FHL1, VSNL1, CDH13, KRT34, KRT14, KRT15, FAT3, TP63, DKK1, FJX1, GIMAP8, THBS2, IGFBP7, MMP3, MRC2, KCNMA1, NRG1, CAV1, COL17A1, HMGA2, ARHGAP25, KRT6A, COL4A6, CNTNAP3B, SERPINB13, MSRB3, TNC, KCNQ5, KRT5, FGFR3, SYNE1, IL1A, NIPAL4, CLMB, NOTCH4, ERG, SPARC, FLRT2, CSMD2, FOXI1, KRT17, SH2D5, TAGLN, AEBP1, BNC1, PDPN

Column: thnov15p9558s2.xlsx-Table_S5-Unnamed_5
Genes (30): MYCN, GNAO1, ENO2, SYT11, SIAH2, SYP, NKX2-1, ST8SIA3, SEC11C, NRSN1, SCG3, CHGB, SOX2, INSM1, KCNB2, PROX1, ASCL1, SVOP, FOXA2, BRINP1, CHGA, ELANE, RGS7, EZH2, NCAM1, SEZ6, MAP10, PCSK1, POU3F2, KCND2

Column: thnov15p9558s2.xlsx-Table_S5-Unnamed_6
Genes (11): VIM, DSP, CDH11, SNAI1, CDH2, SNAI2, FN1, ZEB1, TWIST1, DCN, ZEB2

Column: thnov15p9558s2.xlsx-Table_S5-Unnamed_7
Genes (13): KIT, KLF4, CD55, ALDH1A1, NANOG, ALCAM, NOTCH4, SOX2, WNT7A, NES, PROM1, CD44, PDPN

Column: thnov15p9558s2.xlsx-Table_S5-Unnamed_8
Genes (9): GZMH, GZMB, TNFSF10, CST7, NKG7, PRF1, GZMA, GNLY, IFNG

Column: thnov15p9558s2.xlsx-Table_S5-Unnamed_9
Genes (10): KRT15, KRT5, CCN1, DKK1, KRT14, KRT17, CAV1, TP63, ITGA6, CAV2

Column: thnov15p9558s2.xlsx-Table_S5-Unnamed_10
Genes (10): CLDN3, ERG, KRT8, LMO7, ALDH1A3, CD24, AMACR, PSCA, KRT18, NKX3-1

Column: thnov15p9558s2.xlsx-Table_S5-Unnamed_11
Genes (14): NKX2-1, ENO2, NCAM1, EZH2, ASCL1, FOXA2, SIAH2, INSM1, SYP, CHGB, CHGA, SOX2, POU3F2, MYCN

Column: thnov15p9558s2.xlsx-Table_S5-Unnamed_12
Genes (8): AR, GATA2, SLC45A3, TMPRSS2, KLK2, FOXA1, FKBP5, KLK3

Column: thnov15p9558s2.xlsx-Table_S5-Unnamed_13
Genes (12): WNT7A, PROM1, NES, KIT, NANOG, CD44, ALCAM, CD55, KLF4, PDPN, ALDH1A1, NOTCH4

Column: thnov15p9558s2.xlsx-Table_S5-Unnamed_14
Genes (9): VIM, ZEB2, FN1, TWIST1, ZEB1, CDH11, SNAI1, CDH2, DCN

Column: thnov15p9558s2.xlsx-Table_S6-Table_S6_Antibodies_for_IHC_mIHC_and_IF
Genes (12): CD4, SOX9, FOLH1, KRT5, COL1A1, ITGA1, PECAM1, TACSTD2, CHGA, CD8A, KRT8, NCAM1
